Gene lists read by software from the paper's tables and supplementary files (Rummagene). Names were converted to human gene symbols, whatever the organism studied; row order is not kept.

Genes (6): CD163, FADS1, PCP4, PI3, SLC45A4, STC1
Column: v1.xml-TABLE_3-Gene_symbol

Genes (12): ANGPT1, ANGPT2, FGF7, FN1, HSPB7, IGF2, MMP12, PI3, TGFB3, THBS1, TIMP3, VEGFA
Column: v1.xml-TABLE_5-Gene_symbol

Genes (6): CRISP3, DCD, HOXA9, MUC7, PIP, SCGB2A2
Column: v1.xml-TABLE_6-Gene_symbol

Paper: PMC3930171
